Paper: PMC6477899
Gene lists read by software from the paper's tables and supplementary files (Rummagene). Names were converted to human gene symbols, whatever the organism studied; row order is not kept.

Column: DB180883SupplementaryData2.xls-Suppl_table_2-human_ensembl_gene_id
Caption: Supplementary Table
Genes (82): ABCC8, APOL1, ATF7, ATN1, BBS1, BEX1, BEX2, C1QTNF3, CACNA2D3, CALM1, CATSPER2, CCDC62, CDKN2A, COMMD7, CTBP2, DNMT3B, FEM1A, FFAR3, FKBP1A, FKBP1C, FOXP1, GPR148, GPR42, HAMP, HDAC1, HSPA1A, HSPA1B, KCNK17, KCNMB2, LOC102724428, MC1R, MLN, OR2B2, PDE2A, PRDX2, RNF31, SIK1, TAF1, TAF1L, TAS2R13, TAS2R43, TBL1X, TBL1Y, TCF20, TFDP1, TRAPPC2, TRAPPC2B, TRERF1, VAMP2, ZCCHC18, ZFY, ZNF133, ZNF175, ZNF19, ZNF254, ZNF274, ZNF280D, ZNF30, ZNF320, ZNF396, ZNF41, ZNF429, ZNF540, ZNF544, ZNF560, ZNF561, ZNF584, ZNF607, ZNF675, ZNF678, ZNF717, ZNF737, ZNF74, ZNF764, ZNF780B, ZNF793, ZNF81, ZSCAN23, ZSCAN30, ZSCAN31, ZSCAN5A, ZXDA

Column: DB180883SupplementaryData2.xls-Suppl_table_2-external_gene_name_human
Caption: Supplementary Table
Genes (81): ABCC8, APOL1, ATF7, ATN1, BBS1, BEX1, BEX2, C1QTNF3, CACNA2D3, CALM1, CATSPER2, CCDC62, CDKN2A, COMMD7, CTBP2, DNMT3B, FEM1A, FFAR3, FKBP1A, FKBP1C, FOXP1, GPR148, GPR42, HAMP, HDAC1, HSPA1A, HSPA1B, KCNK17, KCNMB2, MC1R, MLN, OR2B2, PDE2A, PRDX2, RNF31, SIK1, TAF1, TAF1L, TAS2R13, TAS2R43, TBL1X, TBL1Y, TCF20, TFDP1, TRAPPC2, TRAPPC2B, TRERF1, VAMP2, ZCCHC18, ZFY, ZNF133, ZNF175, ZNF19, ZNF254, ZNF274, ZNF280D, ZNF30, ZNF320, ZNF396, ZNF41, ZNF429, ZNF540, ZNF544, ZNF560, ZNF561, ZNF584, ZNF607, ZNF675, ZNF678, ZNF717, ZNF737, ZNF74, ZNF764, ZNF780B, ZNF793, ZNF81, ZSCAN23, ZSCAN30, ZSCAN31, ZSCAN5A, ZXDA
